Paper: PMC4794165
Gene lists read by software from the paper's tables and supplementary files (Rummagene). Names were converted to human gene symbols, whatever the organism studied; row order is not kept.

Column: pone.0151590.s001.xlsx-Sheet1-Supplementary_Table_S1_Genes_with_mucinous_specific_expression_profile_in_clinical_ovarian_cancer_samples
Caption: resulted in a list of 57 genes with mucinous histotype specific mRNA expression profile (**S1 Table**)  Genes with mucinous specific expression profile in clinical ovarian cancer samples.(XLSX)  Click here for additional data file
Genes (55): ARL14, AGR3, FCGBP, ID1, CLRN3, DUOX2, ANKRD22, RNF128, SDR16C5, AGR2, SERPINB5, TFF1, EPS8L3, GPX2, ANXA10, TMC5, SPINK4, REG4, ADGRG7, AKR1B10, SYTL5, SMIM24, GCNT3, TFF2, CTSE, VSIG2, TFF3, UGT2A3, INAVA, CYP3A5, HEPACAM2, FOXA3, CEACAM6, VSIG1, MMP1, PLS1, FERMT1, KRT20, S100P, CLDN18, BTNL8, MUC13, SPINK1, GALNT5, MYO5B, CANT1, OLFM4, LGALS4, VIL1, HSD17B2, ANKRD40CL, CDC42EP5, PLA2G10, C9orf152, RASSF6

Column: pone.0151590.s001.xlsx-Sheet1-Unnamed_2
Genes (52): HSD17B2, CANT1, SYTL5, SDR16C5, AKR1B10, SMIM24, S100P, EPS8L3, ANXA10, OLFM4, AGR3, PLA2G10, MYO5B, CLRN3, LGALS4, ANKRD22, RNF128, TFF1, CYP3A5, GPX2, AGR2, CLDN18, GALNT5, SPINK4, SERPINB5, HEPACAM2, PLS1, DUOX2, FOXA3, ARL14, TFF3, UGT2A3, RASSF6, CTSE, ADGRG7, REG4, INAVA, TFF2, KRT20, CDC42EP5, BTNL8, VIL1, FCGBP, GCNT3, SPINK1, TMC5, C9orf152, MUC13, FERMT1, VSIG1, VSIG2, MMP1
